Paper: PMC13719344
Gene lists read by software from the paper's tables and supplementary files (Rummagene). Names were converted to human gene symbols, whatever the organism studied; row order is not kept.

Column: Table2.xlsx-GeneLevel-Gene
Genes (17): EIF4EBP1, GZMA, S100A9, TNFAIP3, CXCL8, RPS6KB1, NFKBIA, MYC, FCN1, RPS6, PRF1, HIF1A, GZMB, GZMH, NKG7, S100A8, GNLY
